Paper: PMC8236078 (part 2 of 2)
Gene lists read by software from the paper's tables and supplementary files (Rummagene). Names were converted to human gene symbols, whatever the organism studied; row order is not kept.

Column: mmc6.xlsx-4-MERS-CoV_interactors-Unnamed_2
Caption: Supplemental Table S5
Genes (368): IVNS1ABP, THEM6, TOR1A, NBAS, PPP6R3, SLC19A2, ABCD1, SLC41A2, EDEM3, UGGT1, CHERP, GUSB, COX15, CRELD1, TEX264, HMGCR, SLC38A10, LTV1, SLC67A1, PIK3R4, DNAJC11, LPCAT1, AKAP8L, SLC25A10, CANX, COX16, SLC7A2, TNPO1, BIRC6, STARD3NL, RFT1, TMEM106C, MSH6, STRN3, SAMM50, ADCY3, MMS22L, SLC4A2, SLC25A5, TMEM41B, CHRNA5, TAOK2, MTX2, ERLEC1, PIK3C3, SLC25A1, UGT8, KDELR1, DNAJB1, INTS2, POMT2, PIGU, GNAS, TBC1D15, TMX3, CIAO2B, MT-CO2, MFSD11, CERS5, HTT, MGAT2, SLC20A1, UQCRH, PTPN1, EXOC7, TONSL, NDUFAF4, DIPK2A, ATP13A1, OPA1, APH1A, ATP6V0D1, TMEM9, NPEPPS, F2RL1, SLC6A15, FAM91A1, RER1, ST7, COG6, TMEM39B, DSG2, SLC7A6, THRAP3, APLP2, ATRIP, SACM1L, COA1, SF3B1, SLC25A17, SLC7A5, ERLIN1, MGST3, TMEM147, SCAMP1, OCA2, IPO11, STAU1, ATP5MC3, LRP4, PPFIBP1, CLPTM1, PEX19, ZDBF2, TCTN3, RIC8A, NUP107, RP2, SYS1, MTCH1, HSD17B12, CERS6, TMEM106B, RMND1, SLC1A5, CERS1, PAG1, TMEM11, PIGT, TPCN2, TMEM41A, EXOC5, RANBP3, MON2, CD81, PYCR2, DNM2, SLC25A6, CDIPT, SLC4A10, TECR, EIF5B, SLC39A10, TP53I11, INTS12, RPN2, POMT1, B3GAT3, DHX15, LPCAT3, DPAGT1, ATP2C1, STT3B, TMEM126A, ITPA, MIMS1, THADA, ARL2BP, SLC2A1, DHRS7B, EXOC1, EXOC2, RINT1, LEMD2, SLC25A21, FASTKD3, DERL1, NDUFB10, ERAL1, NR3C1, MDN1, ROBO1, PWP1, FADS2, VMP1, ATP1B1, DERL2, SLC25A11, DYM, SDHB, RRP12, NUP205, ORMDL3, NT5DC2, STEAP3, CDC20, FADS1, WNT10B, SPNS1, MED12, ABCB7, MT-ND1, SLC25A19, KTN1, TOP1, MLF2, AUP1, RFC3, LAPTM4A, STK17B, DNAJC16, NUP133, CHCHD3, SLC46A1, TMEM181, RNF128, TMEM223, ATP2A2, MSMO1, RIPK4, ARFGEF1, ALG3, NRM, DDX23, WFS1, CMTM4, TM9SF1, SLC25A13, DNAJB12, FIS1, CHPF, FADS3, SV2A, TUBB2B, BTAF1, ABCB10, KIF11, USP30, WDR75, SLC33A2, LMBR1, XPR1, SLC9D1, NEFL, NOM1, ORC4, ATXN10, XPO4, SNRPE, EI24, ATP13A3, EMC3, PIGG, OBI1, SLC12A2, ACSL1, ELOVL4, USP24, COG7, TMEM109, DERL3, MAP1B, LAMB1, ENPP1, TLCD1, BAG2, XPO1, XPOT, RNF5, IQGAP3, TPRA1, ACOT9, SLC5A3, SGPP1, EXOC8, RAB34, CAMK2D, CAV1, ALG8, RDX, MRPL47, CLPTM1L, TRIP13, DIPK1B, NDFIP2, GIPC1, ERLIN2, ATM, TMEM208, TMEM165, SF3A1, VMA12, ATG9A, OS9, IMMT, RNF139, DDX20, APOB, AGPAT3, ATP5F1C, PON2, CLCN3, MTCH2, HSDL1, AAAS, RAF1, TARS2, OXA1L, SRD5A3, HNRNPR, TM9SF2, WDR18, FZD7, SPECC1L, YES1, YIPF3, NEK7, AP2M1, GBF1, AAR2, IDH3A, NOP9, ZW10, M6PR, ABCB8, PTDSS2, REEP5, TMEM33, GLMN, TOMM22, NPC1, SYVN1, STK33, CLGN, MFN2, SLC75A1, AMFR, TFB2M, GET1, EIF2B5, TSPAN15, TRAM1, PEX3, SLC25A33, SLC7A8, ARV1, NR2F2, TRAF7, ERGIC1, ATP5PO, ELOVL5, SLC25A22, WRNIP1, AGPAT2, MICOS13, RPLP1, SLIT2, CCPG1, RTN4, CAND2, RPL10A, SEL1L, PDK3, CHID1, PREB, DOLK, SFXN5, PJA2, CLCN5, FBXW9, PAQR3, BRAT1, MAN2A2, MBOAT2, NPLOC4, SLC39A6, ATP5PB, GUF1, RBM25, SLC10A7, GCDH, DHCR7, MT-ND4, DOCK7, EVI5L, MCCC2, TOM1, HADHA

Column: mmc6.xlsx-5-hCoV-OC43_interactors-Unnamed_2
Caption: Supplemental Table S5
Genes (478): HEXB, TMEM165, RHOT2, ATP1B3, SRPRB, ADAMTS1, NDUFB10, CSE1L, IPO11, NUP107, KPNB1, TOP1, MRS2, FAR1, MON2, DDX20, PTDSS1, NCLN, COX18, APH1A, CIAO2B, FIS1, HAX1, DCP2, CAMLG, STT3A, TOR1A, ZNF81, IPO7, EDEM3, ELOVL5, EXOC2, TOMM40, ATF6, ZFPL1, RNF170, NDUFS1, ERLEC1, ZW10, TM9SF1, ALG10, NDFIP2, DERL1, TLCD3A, MSMO1, TNPO3, SLC25A13, EVI5L, ROMO1, ALG3, XPO1, ATP13A1, CANX, ATP5F1C, GPR155, IPO8, SYS1, TMEM41B, ECPAS, NCAPD3, VDAC2, RANBP6, MAGED1, SLC7A8, PON2, PPFIBP1, SEC62, SLC35F2, SLC25A33, SLC2A1, SLC39A14, ATP5F1D, TSR3, TNPO1, OPA1, AGPAT5, MFSD11, TSPO, COG6, TMEM87A, DCAF8, NBAS, ULBP1, AGPAT4, COG7, ALDH3A2, UQCR10, CAND2, OXA1L, TTC27, ENPP1, RFT1, IGF2R, PTPN1, ATP6AP2, ATP13A3, ATP5PO, NPC2, RINT1, TFB2M, CERS2, NDUFA12, TMEM208, ATP5PF, TMEM11, SGPP1, TRAM1, PREB, ATP5MG, CHRNA5, MTCH2, NUP133, LRP4, APLP2, CMTM4, TMEM175, TARBP1, YIF1A, XPOT, RPN2, MGST3, ATP2A2, SLC1A5, NDUFB8, SLC30A7, ABCB8, RIMOC1, FAR2, GET1, ENDOD1, F2RL1, GALNT1, SLC6A15, SLC7A1, TUBA1C, POMT1, UBIAD1, SEC61A2, RHOT1, ATXN10, ATAD3A, GALNT2, RAB34, TRAF7, CAV1, PIGO, LTN1, MICOS13, NUP160, SLC35F5, SLC19A2, KNTC1, ABCC1, TOMM22, PAQR3, SLC12A2, RNF139, ABCB10, ARL2BP, THEM6, QPCTL, SOAT1, NT5DC2, SLC35B2, TBC1D15, POMGNT1, ADAM9, DHCR7, NCSTN, C1QBP, IPO9, LPCAT3, TP53I11, TMBIM6, NCAPG2, SLC37A4, ZNF664, VMA12, TMEM223, SMIM7, DIPK1B, SGMS1, LPGAT1, TCTN3, CDIPT, PEX3, KIAA2013, ARFGEF1, MIMS2, ALDH5A1, PEAK1, BRF2, KDELR1, SNX7, EI24, ABCD1, RANBP3, CHP1, TMEM161A, EXOC7, SLC75A1, MAN2A2, TXNDC11, XPO6, ATP5PB, ALG6, RARS2, TMEM231, RAB3B, TMEM147, USP24, PIGG, IPO5, TMEM181, TRMT6, TMEM97, HLA-DQB1, SLC25A5, TAF10, INTS3, IPO4, TMEM120B, EFNB1, UGGT1, SACM1L, NOM1, SLC25A3, NUS1, SLC39A7, CLPTM1L, LBR, XPO7, SLC35E1, EMC3, CERS6, ELOVL4, ERAL1, DOLK, MTOR, TMEM126A, NDUFA9, SLC25A6, NDUFAF4, FADS3, PEX19, SLC33A2, LAMP2, OS9, XPO5, AMFR, SYVN1, SAMM50, BTAF1, ARV1, TM9SF3, SLC25A10, NUP205, INTS2, SLC38A10, SLC66A2, MED23, EXOC1, ZNG1B, GCDH, SURF4, ACSL1, ATP2B1, SLC39A6, NUP85, HS2ST1, FIRRM, CITED1, TRIP13, TECR, VMP1, DPAGT1, SLIT2, RNF213, DIPK2A, COXFA4, TMT1A, FADS1, PIGU, CHCHD3, CERS1, RRP12, DYM, ATG9A, MTX2, COG2, UQCRH, RPN1, KDELR3, STARD3NL, TMCO1, TIMELESS, IMMT, AGPAT3, ATP5MC3, COX16, GBA1, ACAD9, MFSD8, MMS22L, APOB, ALG8, DENND11, ATP5F1E, HSD17B11, FANCI, WFS1, YIPF4, VDAC1, VKORC1L1, CLPTM1, GBF1, SLC7A6, INTS1, HEATR3, NTPCR, PIGT, SERINC1, ERGIC1, HEATR1, NDUFS2, TUBGCP2, NRM, SLC7A5, TMED5, FBXW9, MTCH1, TM9SF2, ABCD3, FDPS, VDAC3, ZWILCH, TMEM41A, POMT2, COPG1, M6PR, VKORC1, SP3, TIMM23, RMND1, DNAJC16, NCDN, EXOC5, MDN1, TUBGCP4, RAB9A, SIMC1, SLC25A17, SQSTM1, DERL3, MT-ND4, DNAJB12, SLC25A4, RNF128, LEMD2, AKAP8L, SV2A, SLC38A1, DNAJC1, NCAPD2, YIPF3, DGAT1, ARFGEF2, STX18, SLC30A9, SLC7A2, COX15, TPRA1, TLCD1, PRKDC, COG4, AGPAT2, HSDL1, XPO4, PTDSS2, VPS8, CYC1, APP, VPS51, ANO10, NAT14, TMEM209, RFC3, BRAT1, RNF5, GUSB, TELO2, SP1, MT-ND1, HMGCR, PPP6R1, COG1, PTPRS, SLC25A19, DDOST, SLC9D1, BIRC6, ATP1B1, FRRS1, FANCD2, SCD5, URB2, NDUFS3, B3GAT3, SEC61A1, ATM, ORC4, ITPA, GLMN, PGRMC1, DNAJB4, SPNS1, SORT1, VAC14, SLC39A10, BPNT2, TARS2, COG5, MT-CO2, STAG2, OTULINL, GK, ADCY3, ZNF146, PIGM, HSD17B12, GLA, UBXN8, TMEM109, ST7, MAD2L1, ATP5PD, STT3B, DNAJC11, CERS5, MBOAT2, PGAP4, GID8, COG8, NUP188, TONSL, DHRS7B, TMEM120A, HM13, RIPK4, EVI5, SLC29A2, MCU, WNT10B, ZMYM1, SMPD4, CLCN3, LPCAT1, SRD5A3, SFXN5, SAAL1, FASTKD3, AUP1, SYNGR1, NOP9, TMEM33, SLC5A3, SLC20A1, JTB, SEL1L, MMS19, ATP6V0D1, NDUFA7, TMEM43, TMED9, SLC26A6, THADA, BUB1, SLC25A1

Column: mmc6.xlsx-6-hCoV-229E_interactors-Unnamed_2
Caption: Supplemental Table S5
Genes (430): CDIPT, GLG1, OS9, ARMC6, TGFB1, MOGS, OPA1, SLC9D1, SLC1A4, UQCRQ, ZFAND2B, ENTPD6, TMX3, ADAMTS1, PAQR3, RPN1, SLC41A2, KIF11, SUN1, BCS1L, CCDC22, TTC13, HS2ST1, NPC1, ABCD1, TAOK2, NOP9, QPCTL, APH1A, TONSL, PYCR2, EMC3, POMT1, CNNM3, USP30, P4HA2, RRP12, PIGX, APLP2, EXOC5, BAG2, EDEM3, EXT2, CHPF2, SIDT2, GLMN, SLC75A1, MPC2, EXOC8, SLC2A1, ERLEC1, MAN1A1, ERGIC1, FZD2, TOR1A, HLA-DRB1, EMC10, NDUFAF4, ADCY3, GBA1, MICOS13, HNRNPR, ASIC1, COX16, LEMD2, ATP6AP2, TLCD1, B4GALT4, PIGK, ERGIC2, RBM25, B3GAT3, CLGN, STRN3, EDEM1, ENPP1, POMT2, FKBP10, FAF2, KTN1, TMEM109, ATP1B3, NCLN, TFB2M, VMA12, VAPB, MYBBP1A, MAN2A1, CCN1, NPLOC4, DSC3, CRELD1, ST7, TTC17, BPNT2, EMILIN2, GPD2, PIGU, PIGS, FUT8, WNT10B, CTSD, GET1, NDUFB8, SLC27A4, STC2, NRM, RNF128, TOM1, DHX15, APOE, GANAB, ROBO1, MAN2A2, LMAN2, ATM, DCUN1D5, SPCS3, ITGAV, MTCH1, ERLIN2, SERPINH1, SLC25A10, MED23, RMND1, RPL10A, ALG12, PSMB2, DNAJC3, TCTN3, HSDL1, MGAT4B, TOP1, ENTPD7, CHST11, SLC25A22, EIF2B5, XPR1, NUP35, NID1, STAU1, SPCS2, AAAS, UQCR10, BCL2L12, TMEM87A, VCP, FAM3A, WFS1, FAR1, RPN2, DIPK2A, MCCC2, B3GALT6, LAMB1, CERS1, POLR2H, MRPL47, HSD17B12, PLOD1, EVI5L, PACC1, DNAJB1, SLC5A3, TMEM106B, UGT8, BAG6, SLC25A13, P4HA1, MED12, SNRPE, SF3A1, COCH, ITM2C, PIK3C3, TRIP13, NDUFB10, AHSG, GPX8, NUS1, C1GALT1C1, AMFR, NR3C1, PIK3R4, RB1CC1, TFRC, TAX1BP1, SYVN1, ABCB10, TMED9, SLC7A2, B4GALT7, PLAT, SUN2, PWP1, EIF5B, SKP2, CHRNA5, GID8, MANF, LMAN1, CD70, CPSF2, KIDINS220, ORC4, FASTKD3, F2RL1, DHRS7B, ARL6IP6, ITGB1, ATP6AP1, SLC25A11, CPD, FAM91A1, NEU1, SLC1A5, CHPF, TOR1AIP2, COG7, UQCRH, HLA-DPB1, SAMM50, PLD6, SLIT2, MSH6, C1GALT1, RXYLT1, ACOT9, SLC25A33, EGFL7, FZD7, RPS27A, ALG8, CLSTN1, SLC35A4, PCSK5, SLC44A5, GUF1, AGPAT1, AGPAT3, CACHD1, ATP13A1, ELOVL5, PSMD6, BIRC6, IQGAP3, ALDH5A1, PARN, YME1L1, STT3B, UGGT1, SLC25A5, ACSL1, LMAN2L, SLC46A1, SLC20A1, SLC25A6, RFC3, PDK3, MGAT1, POFUT1, TCF25, ALG5, THRAP3, CHCHD3, CANX, XXYLT1, TXNDC11, CYC1, RINT1, NAT14, FAR2, NCSTN, DNAJC11, LSR, WRNIP1, PREB, ZW10, REEP5, PJA2, TMEM41B, PGAP4, USP24, FOXRED2, TOMM22, WDR75, SFSWAP, CPVL, HERPUD1, EPHX1, TMX2, AGPAT2, MGST3, SFXN1, TMEM126A, HYOU1, TRAF7, GLB1L2, NBAS, FBXW9, DIPK1B, PIGO, RAB34, COG6, MFN2, GCDH, TMEM33, RNF139, HEXB, SLC25A17, GLA, TARS2, MAP1B, THEM6, EXOC2, TMEM39B, MCAT, DNAJB2, PIGG, SRD5A3, SUMF2, CHERP, TTC28, SLC38A10, RIC8A, PPP6R3, SLC39A6, TMED5, NAGLU, HS6ST2, TRABD, TARBP1, PTPN1, DERL3, ATP1B1, TAP2, TMTC3, DNAJC16, DSC2, SRPRB, POFUT2, TIMP3, SMG8, SF3B1, TMEM231, NOMO1, SLC25A24, PPT1, CAND2, ERMP1, PON2, IMMT, ERLIN1, PIGT, TEX264, TM9SF1, TMEM181, MPV17L2, PIGM, ATF6, TMEM9, EMILIN3, ARHGEF2, KIAA2013, DDOST, MT-ND1, SGCB, PSMC4, PLOD2, ABCB8, CHID1, GALNT2, CLPTM1, ORMDL3, STEAP3, MTCH2, CLCN3, GPAA1, BTAF1, IVNS1ABP, SERINC1, CRTAP, ATP5PF, GBF1, MYCBP2, ALG9, DDX23, WDR18, IGF2R, PEX3, AUP1, GAA, NR2F1, PSMD9, SLC25A19, EMC1, CCPG1, PPFIBP1, SQSTM1, HCCS, MAGT1, ARFGEF1, DGCR2, SFXN5, RLIM, ALG3, LRP4, EI24, MDN1, HLA-E, NUP43, SLC25A1, CLPTM1L, MTOR, STK17B, RIPK4, SPNS1, SIMC1, SLC6A15, GUSB, COX15, GPC4, ABHD12, CPE, CDC20, RNF5, NDUFB11, SLC7A11, RDX, MGAT2

Column: mmc6.xlsx-7-Overlap_HighConfidence-SARS-CoV-2
Caption: Supplemental Table S5
Genes (68): YIPF3, SYS1, SLC7A5, DERL3, RHBDD2, KDELR1, CHRNA5, VKORC1L1, CERS1, DPAGT1, EI24, ERLIN1, CERS6, PHB2, SYNGR1, ATP5MC3, AUP1, TMEM33, GPX8, SLC39A7, VDAC2, ALG3, SLC23A2, CANX, STT3A, ARV1, DERL1, APH1A, SEC61A1, HLA-DQB1, PTDSS1, ZNF217, TMEM147, MFSD11, WFS1, DHCR7, TMEM109, TMEM208, KDELR3, REEP5, YIPF4, DOCK4, SURF4, CMTM4, F2RL1, SLC39A10, SLC39A6, TECR, TRAM1, TSPO, ALG8, MBTPS2, TTC14, VKORC1, COL18A1, RFT1, SLC39A14, TLCD3A, SLC44A5, PHB1, ATP2A2, PTDSS2, TMEM184B, RNF5, FADS3, TMEM231, NCSTN, MT-ND1

Column: mmc6.xlsx-7-Overlap_HighConfidence-SARS-CoV-1
Caption: Supplemental Table S5
Genes (62): NRM, AGPAT2, CDC50A, ATP1B1, TMEM109, CERS6, STC2, HS6ST2, HLA-DQB1, CCPG1, CLPTM1L, THEM6, TMEM181, SYVN1, TMEM106B, COX16, KDELR1, CHPF, PIGG, APH1A, MSMO1, DERL3, STT3B, SYS1, VMA12, SLC75A1, RNF128, RIPK4, SPINT2, C1GALT1C1, TMEM33, SLC25A17, PIGT, KDELR3, IFNGR1, SQSTM1, YIF1A, SLC39A6, YIPF4, PIGU, PLD3, CERS1, TOR1A, ADAMTS1, RNF5, SLC35E1, TMEM231, PGAP4, TCTN3, NCSTN, FZD7, WNT10B, GALNT1, CHID1, CHRNA5, ALG8, ELOVL5, CD70, WFS1, UGT8, M6PR, SLC25A1

Column: mmc6.xlsx-7-Overlap_HighConfidence-MERS-CoV
Caption: Supplemental Table S5
Genes (46): ABCB8, PTPN1, CANX, TOP1, DERL3, SLC39A6, TMEM208, COG6, POMT1, WNT10B, SYVN1, VMA12, PIGG, MSMO1, AAAS, WFS1, APH1A, SEL1L, RNF139, LMBR1, THEM6, APOB, MT-CO2, RNF128, SLC39A10, SF3B1, PIGU, ERLEC1, CERS1, ATP13A1, SLC75A1, SLC25A1, TMEM33, ALG8, PIGT, GLMN, TMEM181, LAPTM4A, IVNS1ABP, OS9, SAMM50, MAN2A2, BIRC6, LTV1, CAND2, CLGN

Column: mmc6.xlsx-7-Overlap_HighConfidence-hCoV-OC43
Caption: Supplemental Table S5
Genes (49): PIGU, CERS6, TMEM109, ATP5F1E, DERL3, COG1, TMEM181, AGPAT2, CERS1, ATG9A, YIPF4, DOLK, SLC39A6, PTDSS2, TMEM231, SLC75A1, MGST3, COG6, XPO4, SLC25A1, TNPO1, ELOVL5, KDELR1, ERLEC1, KDELR3, ATP5PB, PEX3, APOB, ATP5PD, THEM6, COG7, MSMO1, ATP5PO, ALG8, VKORC1L1, VMA12, VDAC2, TAF10, CERS5, PEX19, TMEM33, SYS1, ALG3, ORC4, ATP5MC3, SLC2A1, SLC35F2, PIGG, PTPRS

Column: mmc6.xlsx-7-Overlap_HighConfidence-hCoV-229E
Caption: Supplemental Table S5
Genes (72): SF3B1, SLC35A4, RIPK4, REEP5, EXT2, VMA12, SQSTM1, TMEM231, MAP1B, GBA1, CHPF2, RNF128, APLP2, FZD7, CHID1, PEX3, ADAMTS1, SLC9D1, EMC3, PSMD9, NCSTN, C1GALT1, STRN3, XPR1, DNAJC16, CRTAP, LRP4, CHPF, CLPTM1L, DIPK2A, CHRNA5, TOR1A, GLA, TMEM109, TMEM126A, WRNIP1, BCS1L, SLC25A1, WNT10B, NDUFB8, TOP1, GALNT2, DNAJB1, GUSB, C1GALT1C1, IVNS1ABP, STC2, AAAS, STT3B, SLC39A6, CCDC22, LMAN1, NAT14, BAG2, CCPG1, TCTN3, CLGN, PIGU, SLIT2, MGAT2, MGAT1, CHERP, TTC17, TXNDC11, UGT8, EDEM1, NPLOC4, MCAT, SYVN1, PIGT, DIPK1B, HS6ST2

Column: mmc6.xlsx-7-Overlap_HighConfidence-Unique
Caption: Supplemental Table S5
Genes (193): TXNDC11, THEM6, CHRNA5, LMBR1, EXT2, BCS1L, VDAC2, TRAM1, ADAMTS1, TMEM106B, C1GALT1C1, MGAT2, ATP5PB, TOP1, BAG2, SLC39A7, C1GALT1, APH1A, NPLOC4, CHPF, SLC39A6, SLIT2, LMAN1, TMEM33, SLC75A1, MBTPS2, TLCD3A, ORC4, XPR1, LTV1, HM13, SYNGR1, FZD7, TCTN3, STT3B, YIF1A, STC2, PTDSS2, CD70, ATP5MC3, NDUFB8, ZNF217, F2RL1, COG7, ATP2A2, PEX19, ATP5PO, CCDC22, SQSTM1, TMEM208, COX16, TMEM184B, PHB2, HLA-DQB1, RIPK4, NAT14, COL18A1, SAMM50, PIGG, PIGU, ATP5F1E, PEX3, STRN3, CCPG1, AUP1, STT3A, PIGT, SEC61A1, CANX, CHID1, SLC35F2, PHB1, TMEM147, ATP1B1, SLC9D1, MGAT1, NRM, CERS5, LAPTM4A, SYVN1, EMC3, TECR, TTC14, TMEM109, HS6ST2, GPX8, ERLEC1, EI24, CMTM4, KDELR1, SYS1, MGST3, ATP5PD, CAND2, AGPAT2, TNPO1, COG1, SPINT2, CDC50A, GBA1, RNF128, IFNGR1, TMEM181, GUSB, ABCB8, DPAGT1, GLMN, POMT1, VKORC1, CRTAP, SLC35A4, RNF5, GALNT1, CHPF2, TSPO, PTPN1, CHERP, TMEM126A, ARV1, TAF10, VKORC1L1, SLC7A5, GLA, DERL1, YIPF4, WFS1, PSMD9, SLC2A1, CERS6, PTPRS, CLGN, XPO4, SLC39A14, MT-ND1, MAP1B, GALNT2, MT-CO2, ALG3, DNAJB1, IVNS1ABP, WRNIP1, APLP2, DOLK, PTDSS1, DIPK1B, WNT10B, CERS1, DOCK4, RFT1, SLC25A1, SLC25A17, OS9, APOB, DNAJC16, REEP5, TTC17, NCSTN, SF3B1, SLC35E1, LRP4, DERL3, SLC39A10, AAAS, KDELR3, SLC44A5, MSMO1, MAN2A2, ATG9A, SLC23A2, PGAP4, RHBDD2, UGT8, COG6, ATP13A1, DHCR7, TOR1A, CLPTM1L, SURF4, EDEM1, FADS3, BIRC6, ERLIN1, MFSD11, RNF139, SEL1L, DIPK2A, ALG8, MCAT, YIPF3, ELOVL5, TMEM231, PLD3, M6PR

Column: mmc4.xlsx-2-SARS-CoV-2_interactors-Unnamed_2
Caption: Supplemental Table S3
Genes (62): FBXO9, SNTB2, SLC25A6, ERLIN2, CMTM3, NOC4L, TMX1, SLC33A2, ANTXR2, LRRC7, CDCA2, ADAM9, ANO5, GPX8, ANKRD50, DYNC2LI1, SLC27A4, FLT1, RAF1, KDSR, CERS1, SYNGR2, CYP51A1, MBOAT2, BAG2, HM13, CISD3, SEC61A1, STK11IP, DNAJC11, USP33, SRPRB, ALG5, CANX, RPS27, ICMT, WLS, ITM2B, GEMIN7, FASTKD2, BAG6, ITPR1, SLC43A1, FZD7, MAVS, STT3B, SEC61A2, CERS2, RDH10, KDM6A, IMMT, RNF185, PLG, ZNRD2, ARAF, TELO2, SLC39A7, MPV17L2, ATF6, DHRS13, CHCHD3, VKORC1

Column: mmc4.xlsx-3-SARS-CoV-1_interactors-Unnamed_2
Caption: Supplemental Table S3
Genes (74): ATF6, KIF1A, KDSR, PTDSS1, MPV17L2, CERS2, SRPRB, LRRC7, JUN, ROCK2, CERS1, CD151, HM13, SCD, DYNC2LI1, CLPTM1L, PRKRA, TMX1, ADAM17, RDH10, SLC35F5, BAG6, CLK3, BAG2, PLG, ANTXR2, MMS22L, WDR76, GPX8, FAR1, FADS1, H1-3, ALG3, NTHL1, WLS, ANKRD50, PKD2, CMSS1, PGRMC1, SLC38A1, SLC39A7, DGKE, VKORC1, AFG3L2, AP5B1, H1-2, MAGT1, FIBP, ADAM10, PIGS, KDM6A, ANO5, USP33, LMAN2L, CCN1, FZD7, MARCHF6, MBTPS2, BTN2A2, RAB10, LMAN2, PLIN2, CYP51A1, CANX, ELMOD2, ADAM9, CD63, STT3B, RPN1, GET4, RNF5, POMT2, RNF185, ZNRD2

Column: mmc4.xlsx-4-MERS-CoV_interactors-Unnamed_2
Caption: Supplemental Table S3
Genes (157): NOL6, BAZ1A, PPP1CA, PGRMC1, ITPR2, GLYR1, EEPD1, EXOC7, CERS2, LIMA1, DDX52, KDM6A, ITPRID2, UTP20, ADAM9, RPS23, TAOK2, TRAM1, LRRC7, MRPS18B, YTHDC2, DYNC1LI1, CERS6, KIF7, AGPAT3, FXR2, UTP14A, NCAPG2, DCAF13, RRP12, DNA2, KCTD10, HERC2, TMEM184B, RAI14, EFR3A, WDR6, NOP14, MYO5B, PPP1CC, LRCH3, AP2B1, CLK3, MRPL3, CEP55, TUBA4A, RPL21, IFT122, WDR36, TMEM165, DKC1, RTN3, DDX47, ZNF638, PDCD11, BOP1, TMOD3, TMOD2, CAD, HEATR5B, SVIL, ARHGAP21, RRP1B, ACTN1, NOL10, ADPGK, DHX30, WDR75, POTEJ, DNTTIP2, RPL5, TOLLIP, DDX51, TOM1L2, ZDHHC5, RIC8A, MCM3AP, SRPRB, STEEP1, ELOVL5, SEC16A, SRM, SLC35B2, NOL9, BMS1, PTGES3, TRRAP, ADAR, HEATR1, POLRMT, LZTS2, GON4L, MAEA, DBN1, URB1, DDX10, SLC25A3, MFGE8, DDX24, HERC5, TMOD1, UBE2Q1, ARHGAP11A, FLII, TMEM147, MYO5C, ANKRD50, RBM15, RRS1, CCPG1, ECD, ZMYM3, PLRG1, COXFA4, WLS, WDR43, UTP15, RPL23, PCSK6, DDX56, MAP7D1, CERS1, MAGED1, NOP56, GSN, MYO1E, GOLIM4, SLC25A1, TCOF1, HLTF, NUMA1, POLR1G, MOV10, DOCK7, PTPN13, NKRF, CEBPZ, YAP1, NOC3L, DOLK, PLG, RBM34, MACF1, WDR1, DHX33, NOC2L, ZNHIT3, WDR3, MSI1, GNL2, WDR5, AGPAT5, GNL3, AKAP17A, SLC39A7, RPP30, SSH1

Column: mmc4.xlsx-5-hCoV-OC43_interactors-Unnamed_2
Caption: Supplemental Table S3
Genes (51): ZFP62, GPX8, RAF1, SLC39A7, ERLIN2, ALG3, BAG2, MAGT1, KDELR2, MMS22L, VDAC2, ABCD3, TELO2, RNF5, DENND11, RNF185, PPP6R1, PRKRA, TMED1, ATP1A1, TMEM160, SLC39A14, POMT2, WLS, H1-3, LRRC7, FAR1, ADAM9, TUBB2A, CERS1, H1-2, HM13, ATF6, HTT, TUBB2B, GEMIN7, USP33, TUBGCP3, RCN2, FZD7, SEC61A1, DHRS13, KDSR, STT3B, PEX19, PTDSS1, ATP2A2, VKORC1, STOM, ATG9A, SLC25A17

Column: mmc4.xlsx-6-hCoV-229E_interactors-Unnamed_2
Caption: Supplemental Table S3
Genes (154): TBC1D9B, SGPL1, STAG2, ATP1B1, PARL, FZD7, HYOU1, TMEM184B, EXOC5, XPO5, HBB, NDFIP1, UBE2Q1, RPN1, XPO1, DDX20, BAG2, PIGO, NUP188, DCUN1D5, TELO2, VDAC2, SMC2, MARCHF6, HMOX2, MTX2, NOD1, ITPR2, IPO5, COG8, ITM2C, HTT, ARFGEF2, SEC61B, FANCD2, IPO4, XPOT, GEMIN7, CKAP4, COG1, SLC25A3, RNF213, ELP3, VDAC3, ANAPC7, ATP1A1, SAAL1, TTYH3, EXOC2, MT-CO2, DSC3, GPX8, SLC35B2, SLC25A5, OXA1L, STT3A, NUP85, MON2, USP9X, NUP160, RANBP6, COG5, COPA, CAND2, HOOK2, KPNA2, DNAJC1, MCL1, PRKDC, COG6, SAMM50, SLC38A1, XPO4, RNF5, RINT1, VPS53, PLIN2, HEATR1, SFXN4, NCAPG2, IPO7, PIGG, CAND1, CMTM3, SLC39A7, TUBB, ARFGEF1, EXOC4, ATP13A3, MBOAT2, IMMT, SLC25A1, CHID1, COG2, ICMT, COG7, PTDSS1, IPO11, NCAPH2, TMCO1, VKORC1, TNPO1, EIF2B5, HS2ST1, UBIAD1, TTK, GEMIN4, HEATR3, ATP5F1C, IPO9, PEX19, SLC39A14, RAB3B, ATP2A2, GEMIN5, WLS, ERLIN1, LRRC7, STT3B, ARAF, PTDSS2, LBR, C19orf25, PPP6R1, LTN1, TNPO2, IPO8, RNF185, SLC25A6, FEM1B, TBC1D15, ATP5PD, NDUFS7, CXCR4, KPNB1, ERLIN2, SYVN1, DERL2, TUBA1A, NUP205, TTC27, HS6ST2, SRPRB, SQSTM1, TMEM160, CYC1, ATM, ADPGK, GEMIN6, CSE1L, TMPO, BIRC6, ATR, SDAD1

Column: mmc4.xlsx-7-Overlap_HighConfidence-SARS-CoV-2
Caption: Supplemental Table S3
Genes (9): SRPRB, BAG2, LRRC7, FZD7, KDM6A, SYNGR2, CANX, RNF185, CERS1

Column: mmc4.xlsx-7-Overlap_HighConfidence-SARS-CoV-1
Caption: Supplemental Table S3
Genes (21): PLG, LRRC7, RNF5, WLS, ANTXR2, BAG2, SRPRB, BAG6, CYP51A1, VKORC1, RNF185, CERS1, GET4, CD151, LMAN2L, FZD7, STT3B, MBTPS2, CANX, ALG3, ANKRD50

Column: mmc4.xlsx-7-Overlap_HighConfidence-MERS-CoV
Caption: Supplemental Table S3
Genes (33): NOL10, LRCH3, LIMA1, DOCK7, TMOD3, NOL9, TMOD1, TMEM147, URB1, PDCD11, UTP14A, TOM1L2, SVIL, ARHGAP11A, MYO5C, CLK3, MFGE8, STEEP1, ACTN1, ITPR2, GSN, PPP1CA, PGRMC1, MYO1E, PTPN13, ANKRD50, RBM34, ADAM9, DDX51, YAP1, NUMA1, WDR36, MAP7D1

Column: mmc4.xlsx-7-Overlap_HighConfidence-hCoV-OC43
Caption: Supplemental Table S3
Genes (10): SLC39A7, SLC25A17, RNF185, FZD7, KDSR, ALG3, GEMIN7, HTT, LRRC7, BAG2

Column: mmc4.xlsx-7-Overlap_HighConfidence-hCoV-229E
Caption: Supplemental Table S3
Genes (32): MON2, IPO11, TTYH3, SLC25A5, COG1, SAAL1, SLC39A14, LRRC7, SLC25A6, COG2, COG5, IPO5, TNPO2, RNF5, NCAPH2, SLC39A7, STAG2, ERLIN1, IPO7, ATR, RNF185, SYVN1, IPO8, VDAC2, HEATR3, ERLIN2, COG6, TNPO1, KPNB1, GEMIN7, TMEM184B, ATP2A2

Column: mmc4.xlsx-7-Overlap_HighConfidence-Unique
Caption: Supplemental Table S3
Genes (87): WDR36, SLC25A5, SVIL, MON2, DDX51, ATP2A2, TMEM147, STAG2, WLS, ERLIN2, KDM6A, TOM1L2, COG1, STEEP1, LRRC7, SLC25A6, KDSR, ALG3, CYP51A1, PGRMC1, ANKRD50, IPO11, NUMA1, RNF185, SAAL1, COG5, ANTXR2, NCAPH2, CLK3, YAP1, ARHGAP11A, GET4, TNPO2, MAP7D1, VDAC2, URB1, PDCD11, STT3B, BAG6, MYO1E, TTYH3, LMAN2L, TNPO1, IPO7, DOCK7, ATR, PPP1CA, NOL9, RNF5, IPO5, NOL10, VKORC1, CANX, CERS1, MYO5C, HTT, KPNB1, MBTPS2, IPO8, SLC25A17, FZD7, UTP14A, MFGE8, TMEM184B, SYNGR2, GSN, COG2, PLG, GEMIN7, SLC39A7, RBM34, LRCH3, ERLIN1, CD151, HEATR3, COG6, SLC39A14, ADAM9, TMOD3, ITPR2, BAG2, TMOD1, ACTN1, LIMA1, PTPN13, SRPRB, SYVN1

Column: mmc8.xlsx-2-Tm-UPR_sorted-Unnamed_53; mmc8.xlsx-4-147-UPR_sorted-Unnamed_51
Caption: Supplemental Table S7
Genes (19): MIS12, PLEKHA6, CRELD2, HERPUD1, TMEM50B, UGDH, SEL1L, HSPA5, PDIA6, HSD17B7, SLC39A14, MANF, SELENOK, CALR, PDIA4, DNAJB11, STARD4, SLFN11, HYOU1

Column: mmc8.xlsx-2-Tm-UPR_sorted-Unnamed_54; mmc8.xlsx-4-147-UPR_sorted-Unnamed_52
Caption: Supplemental Table S7
Genes (17): EDEM2, SRP19, SSR3, STT3A, MBNL2, PDIA5, DNAJB9, DNAJC10, UFM1, SSR1, HSPA13, SRPRB, FICD, LMAN1, DERL2, PLPP5, OSTC

Column: mmc8.xlsx-2-Tm-UPR_sorted-Unnamed_55; mmc8.xlsx-4-147-UPR_sorted-Unnamed_53
Caption: Supplemental Table S7
Genes (19): ASNS, CEBPB, MTHFR, CBX4, SLC1A4, ABCF2, PPP1R15A, TRIB3, ATF3, DDIT4, WARS1, ATF4, YARS1, GADD45A, DDIT3, CARS1, PON2, ATF6, LMO4

Column: mmc8.xlsx-2-Tm-UPR_sorted-Unnamed_56
Caption: Supplemental Table S7
Genes (16): DNAJB1, HSPA4L, HBA2, BAG3, HSP90AA1, DNAJB4, HSF1, SERPINH1, HSPB1, HSPA1A, CRYAB, HSPA1B, IER5, RGS2, HSPH1, GADD45B

Column: mmc8.xlsx-4-147-UPR_sorted-Unnamed_54
Caption: Supplemental Table S7
Genes (15): GADD45B, CRYAB, RGS2, HSPB1, DNAJB4, HSPH1, DNAJB1, BAG3, HSPA1B, HSPA1A, HBA2, IER5, HSP90AA1, HSPA4L, SERPINH1
